Paper: PMC4890764
Source: Rummagene, which extracts columns of genes from supplementary tables. Genes are given as human symbols even where the study used another organism, and not in the table's order.

Column: pone.0156765.s001.docx-0-Gene1
Caption: 5 (ELOVL5) expression was quantified by real-time qPCR. Oligonucleotides for the real time qPCR (**S1 Table**)  Primes used for the quantification of the mRNA expression by real-time PCR.1ACACA = acetyl-CoA carboxylase 1; LPL = lipoprotein lipase; SCD = stearoyl-CoA desaturase; PPARG = peroxisome proliferator-activated receptor gamma 2; CEBPA = CAAT-enhancer binding protein alpha; SREBF1 = sterol regulatory element binding factor 1; FADS1 = fatty acid desaturase 1; FADS2 = fatty acid desaturase 2; ELOVL5 = fatty acid elongase 5; β-actin = beta actin. 2R2 stands for the multiple coefficient of determination of the standard curve. 3Efficiency (E) is calculated as [10−1/slope].(DOCX)  Click here for additional data file
Genes (9): ACACA FADS1 SCD ELOVL5 PPARG CEBPA LPL SREBF1 FADS2
